Paper: PMC9293992 (part 1 of 2)
Gene lists read by software from the paper's tables and supplementary files (Rummagene). Names were converted to human gene symbols, whatever the organism studied; row order is not kept.

Column: 41467_2022_31719_MOESM8_ESM.xlsx-DEPs-Symbol
Caption: features in SCCs, we next analyzed the TME composition of all 333 tumors using xCell**5**  Supplementary Data 5
Genes (374): ABCB5, ACADL, ACP7, ACTA1, ADCK1, ADCY5, ADH1B, AFMID, AIM2, ALMS1, AP4E1, APC2, APOA5, APTX, AS3MT, ASB18, ASTN2, ATF7IP2, AURKA, AUTS2, BBS9, BCAS1, BIRC3, BLK, BNIP3, BOLA3, BSCL2, BTG1, CADM4, CBLC, CBX6, CBY2, CCN1, CCNA2, CCR1, CD101, CD34, CD3G, CD48, CD58, CD70, CDC42EP2, CDK2, CDSN, CEMIP, CEP78, CETP, CHAC2, CHAD, CHCHD4, CLCNKB, CLGN, CLMP, CLSPN, CNTD1, CNTLN, CNTRL, COCH, CPNE5, CSF1, CTAG2, DAPL1, DCTN6, DDX25, DGKQ, DLG2, DMWD, DNAAF2, DNAH9, DNHD1, DOP1A, DOT1L, DPH6, DPM3, DRGX, DSE, DSN1, DYRK2, ECT2L, EDRF1, EFR3B, EGR2, ELF2, ERG, ERI3, ESPL1, ETS1, EXT1, EXTL2, EXTL3, FABP1, FABP7, FANCM, FBF1, FBN3, FBXL4, FBXW2, FCHO1, FCRL5, FGD3, FGD6, FGF2, FLT3, FSTL5, FTCD, FURIN, FXYD3, FZD1, FZD7, GCNT1, GDF2, GLB1L, GLI1, GLI2, GLI3, GNAI3, GON4L, GP1BA, GRM5, GSTM5, HAP1, HBM, HBP1, HCN1, HDAC8, HECW1, HEY1, HFE, HMGN4, HSCB, HSH2D, HSPA9, ICAM2, IFT57, IL36G, IMPG1, INO80, IQCC, IQCE, JAK2, JAK3, JPH2, KCNA5, KCND2, KCNQ4, KDM4A, KIF27, KLK12, KLK14, KMT2C, KNDC1, KRT35, LAMB4, LAMP3, LBH, LDHAL6B, LGI4, LIMD2, LIME1, LMTK1, LOXL3, LOXL4, LRP10, MAG, MAGI2, MARK4, MBL2, MCF2L, MECOM, MED17, MED25, MED26, MED29, MEGF6, MEIOSIN, MEP1B, MIA, MIGA1, MLF1, MLXIP, MMRN1, MNS1, MPDZ, MSLN, MT-CO3, MTG2, MTRR, MTUS1, MUSK, MYH2, MYO1A, MYOM1, NACA2, NALCN, NANP, NBEA, NCOA1, NCOA6, NEDD9, NOL12, NOL4L, NOS1, NOS1AP, NPAT, NPR3, NR2C2, NRAP, NRCAM, NRG1, NRIP1, OBSL1, ODAD4, OLR1, OMD, OOEP, OPHN1, OR2Z1, OTUB2, OTX1, OVOL3, P3H2, PALM3, PARD3B, PARP8, PASK, PBX2, PCBP4, PDE3B, PDZD2, PEX10, PGAM2, PI16, PIP, PJA1, PLCE1, PLIN1, PNMA1, PNMA5, POLR3E, POMC, POTEI, POTEJ, POU2AF1, PPIP5K1, PPP1R13B, PPRC1, PRB2, PTCH2, PVR, QSER1, RAB37, RBBP8, RBL1, RBM23, RBM38, RDH12, RHCE, RHD, RHPN2, RIC1, RIMS1, RMI1, RMP64, RNF11, RNF17, RNF39, RNFT1, RP1, RRAGB, RRP15, RUNX1T1, RWDD4, SASS6, SCARF2, SCGN, SCLT1, SCN4B, SCN5A, SCNM1, SDK1, SEMG1, SFI1, SGF29, SHC4, SIK1, SIK2, SKA1, SKP2, SLC25A26, SLC31A2, SLIT3, SMG1, SMOC2, SMYD4, SNRK, SOS2, SPEF2, SPI1, SPTLC2, SRRM4, SSBP2, SSH1, ST18, STAC3, STAG3, STN1, STOX1, STRA6, SUDS3, SULT1B1, SUPT4H1, SYCE1, SYCP2, SYNJ1, SYT1, SYT8, TAF5, TAOK2, TBX20, TCF4, TCL1A, TDRD6, TEC, TEKT5, TERT, TET2, TET3, TGFB3, THAP9, TIPIN, TLE5, TMC2, TMC5, TNNT1, TPCN2, TRAK1, TREX1, TREX2, TRPC3, TSHZ3, TSSC4, TTBK2, TTC13, TTC22, TTC36, TXLNB, UBL3, UGT8, UIMC1, ULBP2, ULBP3, UNC80, UPK1B, USH2A, USP2, USP9Y, UTP11, VGF, VPS72, VWA3B, WASF1, WDR35, WNK3, WNT7B, WWP1, XIRP1, ZBED8, ZBTB5, ZC3H3, ZFPL1, ZMAT3, ZMIZ1, ZNF3, ZNF91

Column: 41467_2022_31719_MOESM8_ESM.xlsx-DEPs-Symbol_U2S
Caption: features in SCCs, we next analyzed the TME composition of all 333 tumors using xCell**5**  Supplementary Data 5
Genes (722): AADAC, ABCB5, ABCC2, ABTB3, ACADL, ACP7, ACTA2, ACTG2, ACTR3B, ADAMTS12, ADCK1, ADCY5, ADGRA2, ADGRE3, ADGRG2, ADGRG4, ADGRG6, ADGRL1, ADGRV1, ADH1B, AFMID, AIM2, AK9, ALMS1, ALOX12B, ANKRD65, ANKS4B, ANTKMT, AP4E1, APC2, APOA5, APTX, ARHGAP24, ARID4A, ARRDC1, AS3MT, ASB18, ASRGL1, ASTN2, ATF7IP2, ATG14, ATOSA, ATP5MJ, ATXN1, ATXN1L, AURKA, AUTS2, BBLN, BBS9, BCAS1, BCL11A, BCL2L12, BCL2L14, BCORL1, BHLHA15, BICDL1, BIRC3, BLK, BLTP1, BLTP2, BNIP3, BOLA3, BTG1, BTN3A1, C10orf90, C15orf40, C17orf58, C2CD2L, C4orf54, C6orf15, C9orf72, CACNA1E, CACNA2D2, CADM4, CALHM6, CAPN10, CARMIL2, CARNMT1, CBLC, CBS, CBX6, CBY2, CCDC116, CCDC117, CCDC154, CCDC61, CCDC71, CCN1, CCNA2, CCNYL1, CCR1, CD101, CD34, CD3G, CD48, CD58, CD70, CDC42EP2, CDC50A, CDH22, CDK2, CDRT15L2, CDSN, CEMIP, CEP120, CEP78, CETP, CFAP157, CFAP44, CFAP54, CHAC2, CHAD, CHAT, CHCHD4, CHCHD5, CHL1, CKM, CLCNKB, CLGN, CLMP, CLSPN, CNTLN, CNTRL, CNTROB, COCH, COL28A1, COL9A2, COQ10B, COX7A1, COXFA4L2, CPA1, CPLANE1, CPNE5, CRACDL, CRAMP1, CRYBG1, CSF1, CSNK1A1L, CSNK1E, CSNK1G1, CST6, CTAG2, CTDSPL, CWH43, CYP24A1, CYP2C8, CYP2J2, CYTH1, DAPL1, DCTN6, DDX25, DENND1B, DGKQ, DIRAS3, DLC1, DLG2, DLGAP1, DMWD, DNAAF2, DNAH1, DNAH9, DNAJC14, DNHD1, DOP1A, DOT1L, DPH6, DPM3, DPYSL5, DRGX, DSE, DSN1, DUOXA1, DUSP11, DYRK2, ECT2L, EDRF1, EFCAB14, EFR3B, EGR2, EIF4EBP1, ELAVL2, ELF2, EMILIN3, ENTPD2, ENTPD3, ENTPD4, ENTPD5, ERG, ERI3, ERICH3, ESPL1, ETS1, EXT1, EXTL2, EXTL3, F7, FABP1, FABP7, FAM149A, FAM151A, FAM168A, FAM184B, FAM186A, FAM186B, FAM193A, FANCM, FBF1, FBN3, FBXL17, FBXL20, FBXL4, FBXW2, FCHO1, FCRL5, FGD3, FGD6, FGF2, FIRRM, FLT3, FRMD4B, FSAF1, FSTL5, FTCD, FURIN, FXYD3, FZD1, FZD7, GABRQ, GALNT11, GALNT14, GAREM1, GCNT1, GDF2, GEMIN2, GJA8, GLB1L, GLI1, GLI2, GLI3, GNAI3, GNG5, GOLGA6L2, GOLGA7B, GON4L, GP1BA, GPATCH2, GPT, GRAMD2B, GRIN2A, GRIN3A, GRM5, GSTM5, GUCY1A2, H4C7, HAL, HAP1, HBM, HBP1, HCN1, HDAC8, HECW1, HERPUD2, HFE, HIVEP2, HMGN4, HOMER1, HPD, HR, HSCB, HSD17B1, HSD17B14, HSH2D, ICAM2, IFT172, IFT57, IGDCC4, IL36G, IMPG1, INO80, INO80B, INPP5F, IQCC, IQCE, JAK2, JAK3, JAKMIP3, JARID2, JPH2, KATNAL2, KCNA5, KCNAB1, KCND2, KCNQ4, KCTD17, KDELR2, KDM4A, KEL, KIAA0232, KIAA0513, KIAA1191, KIAA1328, KIF27, KLHDC1, KLK12, KLK14, KMT2C, KNDC1, KRT26, KRT35, KRT71, LAMB4, LAMP3, LBH, LDHAL6B, LGALS9B, LGALS9C, LGI4, LIMD2, LIME1, LMTK1, LOC102724023, LONRF2, LOXL3, LOXL4, LPO, LRP10, LRRC53, LRRCC1, LYSMD2, MAG, MAGEC2, MAGED4B, MAGI2, MANSC1, MAP2K5, MAP3K1, MAP3K13, MAPKAPK5, MARK4, MAT1A, MBL2, MBOAT1, MCF2L, MECOM, MED17, MED25, MED26, MED29, MEGF6, MEIOSIN, MEP1B, METTL5, MIA, MICAL2, MIGA1, MLF1, MLXIP, MMP23B, MMRN1, MNS1, MPDZ, MPZ, MRPL10, MRPL42, MRPL53, MRPL54, MSL3, MSLN, MT-CO3, MTFMT, MTG2, MTNAP1, MTRR, MTTP, MTUS1, MUC5AC, MUSK, MXD1, MYH2, MYL2, MYO15B, MYO1A, MYOM1, NACA2, NALCN, NANP, NBEA, NCOA1, NCOA6, NDUFAF7, NDUFC2-KCTD14, NEDD9, NFATC4, NHLRC1, NME6, NOL12, NOL4L, NOS1, NOS1AP, NPAT, NPR3, NR2C2, NR2F2, NRAP, NRCAM, NRG1, NRIP1, NRXN3, NTN4, NUS1, OBSL1, ODAD4, OLFML2A, OLR1, OMD, OOEP, OPHN1, OR13C5, OR2Z1, OSBPL7, OTUB2, OTX1, OVOL3, OXNAD1, P3H2, PAIP2B, PALM3, PARD3B, PARP16, PARP8, PASK, PBX2, PCBP4, PCDH20, PCTP, PDE3B, PDZD2, PDZK1IP1, PEDS1, PET117, PEX10, PGAM2, PGLYRP1, PI16, PIP, PJA1, PLA2G4C, PLA2G4D, PLAGL1, PLCE1, PLEKHG6, PLEKHJ1, PLIN1, PLXDC1, PMP2, PNMA1, PNMA5, POLR3E, POTEI, POTEJ, POU2AF1, PPIP5K1, PPP1R13B, PPP1R16A, PPP1R16B, PPP1R26, PPRC1, PRB2, PRKAB2, PRMT6, PRR14L, PRSS23, PRX, PTCH2, PTCHD3, PTP4A1, PTPDC1, PTPN14, PTPRN2, PVR, PWWP2A, QRICH2, QSER1, RAB37, RAB3IP, RAPGEF5, RAPGEF6, RASGRF2, RBBP8, RBL1, RBM23, RBM38, RBMXL2, RBP3, RDH12, RHCE, RHD, RHOBTB1, RHPN2, RIC1, RIMS1, RMI1, RMP64, RNF11, RNF17, RNF39, RNFT1, RP1, RPL36A, RPL36AL, RPS6KC1, RRAGB, RRP15, RTN4IP1, RUNX1T1, RWDD4, SAMD11, SAMTOR, SAPCD2, SASS6, SCARF2, SCGN, SCLT1, SCN4B, SCN5A, SCNM1, SDK1, SELPLG, SEMA3C, SEMA4A, SEMA4C, SEMA4D, SEMG1, SEPTIN3, SERPINA7, SFI1, SFTPB, SGF29, SHC4, SIGLEC14, SIGLEC5, SIK1, SIK2, SKA1, SKP2, SLC12A1, SLC16A7, SLC18B1, SLC22A23, SLC25A22, SLC25A26, SLC26A3, SLC29A3, SLC2A10, SLC2A5, SLC2A8, SLC38A7, SLC39A6, SLC67A1, SLC6A8, SLC6A9, SLC7A2, SLIT3, SLITRK3, SMG1, SMIM20, SMIM22, SMOC2, SMPD2, SMYD4, SNAPC4, SNRK, SORCS1, SOS2, SOWAHD, SPA17, SPAG17, SPATA18, SPATA31H1, SPEF2, SPI1, SPOCK2, SPRYD7, SPTLC3, SPTY2D1, SRRM4, SRSF12, SSBP2, SSH1, ST18, ST3GAL1, STAC3, STAG3, STARD13, STN1, STOX1, STRA6, STRADA, SUDS3, SULT1B1, SUPT4H1, SYCE1, SYCP2, SYNJ1, SYT1, SYT8, TAF5, TAOK2, TASOR2, TBC1D31, TBX20, TCF4, TCL1A, TDRD6, TEC, TECPR2, TEKT5, TERT, TET2, TET3, TFAP2C, TGFB3, TGFBR1, THAP12, THAP9, TIMCC, TIPIN, TLE5, TMC2, TMC5, TMEM101, TMEM181, TMEM200B, TMEM200C, TMPRSS4, TNFRSF21, TNNT1, TNRC6C, TOGARAM2, TOPAZ1, TOPORS, TPCN2, TRAK1, TREX1, TREX2, TRIM10, TRIM27, TRIM55, TRPC3, TRPC4AP, TSEN15, TSHZ1, TSHZ3, TSSC4, TTBK2, TTC13, TTC22, TTC36, TVP23C, TWIST1, TXLNB, TXNDC15, UBL3, UGT8, UIMC1, ULBP2, ULBP3, UNC119, UNC45B, UNC80, UPF3A, UPK1B, USH2A, USP2, USP36, USP42, USP9Y, UTP11, UTS2R, VGF, VIT, VPS72, VWA3B, VWA5B2, WASF1, WDR35, WNK3, WNT7B, WWP1, XIRP1, ZBED8, ZBTB20, ZBTB5, ZC2HC1A, ZC3H12D, ZC3H3, ZDHHC3, ZDHHC8, ZFP36, ZFPL1, ZMAT3, ZMIZ1, ZNF292, ZNF3, ZNF407, ZNF451, ZNF518B, ZNF594, ZNF621, ZNF644, ZNF668, ZNF691, ZNF750, ZNF763, ZNF766, ZNF768, ZNF804A, ZNF837, ZNF845, ZNF91, ZSCAN30, ZYG11B

Column: 41467_2022_31719_MOESM7_ESM.xlsx-DEPs-Symbol
Caption: same organ tended to cluster together, indicating more similarity in SCC-originated tissue types (Fig. **4**)  Supplementary Data 4
Genes (518): AAMP, ABCA3, ABCA8, ABCB5, ABCD3, ABCF1, ABHD6, ACAA1, ACSL5, ACSS2, ACSS3, ACTN1, ADA, ADARB1, ADIRF, AEBP2, AFF2, AGAP1, AGAP3, AGO4, AGRN, AHSP, AJUBA, AKT2, AKT3, ALPK3, AMACR, ANXA1, ANXA13, ANXA6, AP1G1, AP1M1, AP1M2, APOD, AREL1, ARHGAP45, ARL8B, ARPC4, ASCC1, ASF1B, ATAD2, ATM, ATP6V0C, BAZ1A, BBC3, BCAT2, BCL10, BCL6, BCL7A, BCL7C, BCL9, BDH1, BET1L, BICD1, BOLA1, BRD4, BRD7, BRMS1, BUB1B, C19orf33, C1orf116, C6orf58, CAPS2, CBX8, CCDC59, CCDC6, CCM2, CCN6, CCNC, CCPG1, CD5, CD8A, CDAN1, CDC42BPA, CDC42EP4, CDK18, CENPV, CEP41, CEP85, CEP89, CHD1L, CHD4, CHEK2, CIAO2A, CIAO3, CKLF, CKS1B, CLCA2, CLK3, CLP1, CLSPN, CMBL, CNBP, CNOT3, CNTN2, COPA, COQ5, CPNE8, CPXM2, CRADD, CRLF3, CROCC, CRY2, CSMD3, CWC27, CWF19L1, CYTIP, CZIB, DCAF5, DCP1A, DCPH1, DDA1, DERL2, DGUOK, DHX35, DMKN, DMXL2, DNAAF10, DOCK6, DPEP1, DRC10, DSC3, DSG1, DSG3, DSN1, E2F3, E2F6, EBP, ECE1, ECM1, EFEMP1, EFHB, EHD3, EHF, EIF3A, ENPP2, ENSA, ERCC5, ESF1, ESRRA, ETHE1, EXT2, EYA4, FABP5, FANCA, FARP2, FDX2, FHIT, FHOD1, FIZ1, FKBP5, FMC1, FMR1, FN1, FNDC1, FOLH1, FOXG1, FREM1, FRG1, FSCN1, FXN, FXYD1, GAN, GBP6, GCAT, GDPD1, GET4, GFPT2, GGT5, GGT6, GHDC, GLI1, GMCL2, GNPNAT1, GON4L, GP9, GPSM1, GPSM2, GREM1, GRHL2, GRK4, GSDMC, GSDMD, GSDME, HAUS1, HAUS3, HBS1L, HDAC1, HDAC3, HELZ2, HERC5, HEXD, HIRA, HMCES, HOMEZ, HOOK3, HSF1, HSF4, HSPB1, HUNK, IFT80, IGF2R, IGSF3, IKZF3, IL36A, ILRUN, IMP4, INHBA, INHBE, INPP5D, INTS5, INTU, IPO13, ISOC1, ITIH2, ITIH4, ITPKC, JCAD, JPH2, KCNA2, KCTD2, KDM4B, KIT, KLK10, KLK14, KLK3, KLRG2, KMT2A, KNL1, KRT7, KRT8, KY, LAD1, LAMC1, LAMP2, LCA5L, LEF1, LGR6, LIPE, LMBRD1, LMF1, LPIN1, LPIN3, LRCH3, LRP1, LSM2, LSM6, LTB, LYRM9, MAZ, MBD1, MBD3, MBD4, MCM6, MDC1, MEAF6, MECP2, MED11, MED27, MEIOSIN, MEP1B, MGP, MIS12, MLF1, MLST8, MMEL1, MMP13, MMP14, MMP19, MMP7, MMS19, MNS1, MNT, MPEG1, MPP3, MRM3, MRTFB, MSH2, MTPAP, MUC19, MUCL3, MYH2, MYH7, MYL1, MYL3, MYOZ1, MYT1L, NAPSA, NCKAP1, NDE1, NFIA, NFXL1, NFYA, NID2, NOC4L, NOD2, NOL10, NOP2, NPC2, NR1H2, NR2C2, NRCAM, NRDE2, NSL1, NSUN4, NUCB1, NUDT7, NUF2, NUP85, NUSAP1, OAS1, OR2Z1, ORC3, OSBP, OSCP1, OSTM1, P3H2, P4HA1, PAN2, PAN3, PARP1, PARP9, PATZ1, PAX3, PAX5, PBX1, PDGFA, PDPK1, PECR, PERP, PEX1, PGGHG, PGS1, PHAX, PHRF1, PI15, PIAS2, PISD, PKP1, PKP4, PLD3, PLIN1, PLK1, PLLP, PLP2, PLRG1, PMF1, PNKD, PNPO, POLR2J, POLR3E, PPIF, PPP1CA, PPP4C, PPP4R1, PPP6R1, PRC1, PRRC1, PRSS3, PRSS8, PSD2, PSMG3, PSMG4, PTGIS, PTPN2, PTPRS, PTPRT, PUS7L, PYHIN1, QPCT, RAB15, RAB29, RAB7A, RAC1, RAD21, RBBP6, RBM24, RBX1, RCN1, RECK, REEP3, RERE, REV1, RGN, RGPD5, RIPK1, RMI1, RNLS, RNPS1, RPGR, RSPH9, RTF1, RUNX2, S100B, SATB1, SBF1, SBNO1, SCLY, SDE2, SDHA, SELENOI, SELENOO, SERPINE1, SESN3, SFPQ, SGCE, SHPK, SIT1, SKIC8, SKOR1, SLC25A27, SLC30A5, SLC30A6, SLC49A4, SMAD1, SMAP1, SMG5, SMG6, SMUG1, SMYD5, SNED1, SNF8, SNRPA, SNX22, SNX25, SP1, SP8, SPAG6, SPRR3, SSBP4, SSH3, STAB1, STAG1, STAG2, STAT4, STING1, STMN1, STRA6, STX4, SUGP2, SUMO1, SURF6, SUZ12, SYCP2, TAB2, TAB3, TAF11, TAF4, TAL1, TAMM41, TAP2, TBCC, TBL1X, TCF25, TENM2, TGM1, THBS2, THTPA, TIAL1, TIMM13, TIMM22, TKFC, TLCD1, TLE2, TLE4, TLE5, TLK2, TLR2, TMA16, TMED7, TMTC2, TNNC1, TNPO3, TOE1, TOMM6, TP73, TPBG, TPD52, TPO, TPX2, TREX2, TRIP10, TRIP12, TRUB1, TSR2, TSR3, TTC34, TUT7, TWF1, TYRP1, TYW1, UCP3, UFM1, UHRF1, UIMC1, ULK1, UNC79, USP9X, UTP23, UTP25, VAMP5, VMA21, VSIG4, VTI1B, WBP11, WDR25, WDR5, WDR76, WRAP53, XYLT2, YIPF4, YIPF6, ZBTB1, ZC3H8, ZDBF2, ZFP37, ZFYVE19, ZNRF2

Column: 41467_2022_31719_MOESM7_ESM.xlsx-DEPs-Symbol_U2S
Caption: same organ tended to cluster together, indicating more similarity in SCC-originated tissue types (Fig. **4**)  Supplementary Data 4
Genes (908): AAMP, ABCA3, ABCA8, ABCB5, ABCD3, ABCF1, ABHD6, ACIN1, ACP1, ACSL5, ACSS1, ACSS2, ACSS3, ACTN1, ADA, ADAM33, ADAMTSL4, ADARB1, ADGRE1, ADGRL2, ADIPOQ, ADIRF, ADSL, ADSS2, AEBP2, AFAP1L2, AFDN, AFF2, AGAP1, AGAP3, AGO4, AGRN, AHSP, AJUBA, AK3, AK5, AKT2, AKT3, ALAD, ALDH4A1, ALDH7A1, ALOX12B, ALPK3, AMACR, ANG, ANKHD1, ANKRD7, ANXA1, ANXA13, ANXA6, ANXA8L1, AOPEP, AP1G1, AP1M1, AP1M2, APOBEC3B, APOD, APPL1, AREL1, ARHGAP24, ARHGAP45, ARHGEF3, ARL6IP4, ARL8B, ARMCX1, ARPC4, ARPP19, ARPP21, ASCC1, ASF1B, ATAD2, ATAD2B, ATL2, ATM, ATP2B1, ATP5F1D, ATP6V0C, ATP8B1, ATXN7, B3GAT3, B3GNT3, B4GALNT4, B4GALT5, BAZ1A, BBC3, BCAT2, BCL10, BCL11A, BCL6, BCL7A, BCL7C, BCL9, BDH1, BET1L, BGN, BICD1, BICDL2, BLOC1S2, BLOC1S6, BOLA1, BORCS7, BPGM, BPIFB2, BRD4, BRD7, BRME1, BRMS1, BTN2A1, BTN3A1, BUB1B, C10orf90, C17orf75, C19orf33, C1QTNF5, C1orf116, C1orf174, C1orf52, C5orf22, C5orf24, CADPS2, CALML5, CAMK1, CAMKK2, CBX8, CCDC110, CCDC121, CCDC134, CCDC30, CCDC51, CCDC59, CCDC6, CCDC87, CCM2, CCNC, CCPG1, CCT3, CD5, CD8A, CDAN1, CDC42BPA, CDC42EP4, CDC42SE2, CDH23, CDK18, CENPV, CEP15, CEP41, CEP85, CEP89, CFAP298, CFAP300, CFH, CHD1L, CHD4, CHEK2, CHST12, CIAO2A, CIAO3, CKM, CKS1B, CLCA2, CLK3, CLP1, CLSPN, CMBL, CMPK1, CMTM4, CNOT3, CNTN2, CNTROB, COL12A1, COMMD2, COMMD3, COMMD4, COPA, COQ5, CORO2B, CPA1, CPA3, CPD, CPN1, CPNE8, CPS1, CPXM2, CRACDL, CRADD, CRELD1, CRLF3, CROCC, CRTAC1, CRY2, CRYBG1, CSMD3, CTNNBIP1, CTNND1, CTNND2, CTSB, CWC27, CWF19L1, CYB5R2, CYP19A1, CYP1B1, CYP3A5, CYRIA, CYSTM1, CYTIP, CZIB, DCAF5, DCP1A, DCPH1, DDA1, DEPTOR, DERL2, DGUOK, DHX35, DIS3L2, DLST, DMKN, DMTN, DMXL2, DNAAF10, DNAJC9, DNASE2, DOCK6, DPEP1, DPY19L3, DRC10, DSC3, DSG1, DSG3, DSN1, DSP, DST, DTNBP1, DTYMK, DUSP11, E2F3, E2F6, EBP, ECE1, ECM1, EDARADD, EEF1A2, EEIG1, EFEMP1, EFHB, EHD3, EHF, EIF2S2, EIF3A, EIF4A2, EIF4H, ELAC1, EMILIN1, EML1, ENPP2, ENSA, ERC1, ERCC5, ESF1, ESRRA, ETHE1, EXOSC8, EXT2, EYA4, F12, FABP5, FAM117A, FAM120A, FAM120B, FAM171A1, FAM25A, FAM89B, FANCA, FARP2, FBXL12, FDX2, FHIT, FHOD1, FIZ1, FKBP10, FKBP5, FLG2, FMC1, FMR1, FN1, FNDC1, FOLH1, FOXG1, FREM1, FRG1, FSCN1, FXN, FXYD1, GABARAP, GABARAPL2, GAN, GAREM1, GBP6, GCAT, GDPD1, GEMIN4, GET4, GFPT2, GGNBP2, GGT5, GGT6, GHDC, GJB6, GLCCI1, GLI1, GMCL2, GNPDA2, GNPNAT1, GON4L, GP9, GPD1, GPSM1, GPSM2, GRHL2, GRK4, GSDMC, GSDMD, GSDME, GTF3C5, GUCY1A2, H1-5, H6PD, HAUS1, HAUS3, HBS1L, HDAC1, HDAC3, HDGFL2, HELZ2, HEPACAM, HERC5, HEXD, HIGD1A, HIGD2A, HIRA, HLA-DQA1, HLA-E, HMCES, HOMER2, HOMEZ, HOOK3, HSF1, HSF4, HSPB1, HSPG2, HTATIP2, HUNK, IFI16, IFITM2, IFT172, IFT80, IGF2R, IGSF3, IKZF3, IL36A, ILRUN, IMP4, INHBA, INHBE, INPP5B, INPP5D, INTS5, INTU, IPO13, ISOC1, ITIH2, ITIH4, ITPKC, IVL, JCAD, JMJD1C, JOSD2, JPH2, JSRP1, JUP, KATNA1, KATNB1, KBTBD11, KCNA2, KCTD18, KCTD2, KDM4B, KIAA1614, KIR2DS1, KIR2DS3, KIT, KLHDC7B, KLHL42, KLK10, KLK14, KLK3, KLRG2, KMT2A, KNL1, KRAS, KRT13, KRT14, KRT15, KRT16, KRT222, KRT27, KRT28, KRT3, KRT5, KRT6A, KRT6B, KRT7, KRT8, KY, LAD1, LAMC1, LAMP2, LCA5L, LEF1, LGALS1, LGALS7, LGR6, LIPG, LMBRD1, LMF1, LPIN1, LPIN3, LRCH3, LRP1, LRRC8A, LSM2, LSM6, LTB, LYRM9, LYZ, MAB21L4, MAGEA9, MAGEB2, MAGOH, MAN2A2, MAN2B1, MAP3K10, MAZ, MBD1, MBD3, MBD4, MCM6, MDC1, MDP1, MEAF6, MECP2, MED11, MED27, MEIOSIN, MEP1B, METTL22, METTL8, MGP, MICALL1, MIS12, MIX23, MLF1, MLST8, MMEL1, MMP13, MMP14, MMP19, MMP7, MMS19, MNS1, MNT, MORF4L2, MPEG1, MPO, MPP3, MR1, MRM3, MRPL17, MRPL40, MRPL42, MRPL48, MRPL51, MRPS21, MRTFB, MSR1, MST1, MT-ND4, MTNAP1, MTPAP, MUC19, MUCL3, MYH2, MYH7, MYL1, MYL2, MYL3, MYOT, MYOZ1, MYT1L, NAGLU, NAPSA, NCAPH2, NDE1, NDUFA1, NDUFA11, NDUFB1, NDUFB5, NDUFB7, NES, NFIA, NFXL1, NFYA, NHSL3, NID2, NOC4L, NOD2, NOL10, NOP2, NPC2, NR1H2, NR2C2, NRCAM, NRDE2, NSL1, NSUN4, NTHL1, NTN4, NUCB1, NUDT7, NUF2, NUP85, NUSAP1, OAS1, ODAD1, ODF2, OLAH, OR2Z1, ORC3, OSBP, OSCP1, OSTM1, P3H2, P4HA1, PAN2, PAN3, PAPOLG, PARP1, PARP9, PATZ1, PAX3, PAX5, PBX1, PCDHA4, PDGFA, PDHX, PDLIM1, PDLIM5, PDLIM7, PDPK1, PECR, PERP, PET100, PEX1, PFN1, PGGHG, PGS1, PHACTR4, PHAX, PHLDA1, PHRF1, PI15, PIAS2, PIK3AP1, PISD, PKP1, PKP4, PLD3, PLEKHA4, PLEKHA6, PLEKHO1, PLIN1, PLK1, PLLP, PLP2, PLPPR4, PLRG1, PLS3, PMF1, PNKD, PNP, PNPO, POLA2, POLG, POLR2J, POLR3E, PPFIA2, PPIF, PPP1CA, PPP1R11, PPP1R8, PPP4C, PPP4R1, PPP6R1, PRC1, PRICKLE1, PRKD2, PRMT5, PRODH, PRPF6, PRRC1, PRSS3, PRSS8, PRXL2A, PSD2, PSMC1, PSMG3, PSMG4, PTCHD3, PTGES3, PTGIS, PTPN2, PTPRS, PTPRT, PUS7L, PYCR1, PYHIN1, QPCT, R3HCC1L, RAB11FIP1, RAB15, RAB27A, RAB29, RAB7A, RAC1, RAD21, RANBP1, RAPGEF5, RARRES2, RARS2, RASSF10, RBBP6, RBM24, RBX1, RCN1, RECK, REEP3, RERE, REV1, RGN, RGPD5, RILPL1, RIPK1, RMI1, RNF115, RNLS, RNPS1, RPGR, RPL13, RPL15, RPS21, RPS6KA4, RPUSD3, RSL1D1, RSPH9, RTF1, RUBCN, RUNX2, S100A1, S100A14, S100A9, S100B, SACK1A, SACK1C, SACK1F, SACK1G, SAP30BP, SATB1, SBF1, SBNO1, SCAMP4, SCAND1, SCGB1A1, SCLY, SDE2, SDHA, SEC61B, SELENOI, SELENOO, SEMA3C, SEMA4C, SEPTIN1, SERPINB12, SERPINB13, SERPINB3, SERPIND1, SERPINE1, SESN3, SFN, SFPQ, SFT2D3, SGCE, SH3BGRL2, SH3BP2, SHPK, SHROOM3, SIGMAR1, SINHCAF, SIPA1L1, SIRT5, SIT1, SKIC8, SKOR1, SLAIN2, SLC25A27, SLC25A31, SLC25A35, SLC27A2, SLC27A4, SLC29A1, SLC30A5, SLC30A6, SLC34A2, SLC35F2, SLC35F3, SLC39A14, SLC39A6, SLC49A4, SLURP2, SMAD1, SMAP1, SMG5, SMG6, SMIM12, SMUG1, SMYD5, SNCA, SNED1, SNF8, SNRNP40, SNRPA, SNRPC, SNU13, SNX22, SNX25, SORCS2, SP1, SP8, SPA17, SPAG6, SPARC, SPATA18, SPINK5, SPINT2, SPRR3, SQSTM1, SREBF1, SRGAP3, SSBP4, SSH3, STAB1, STAG1, STAG2, STAT4, STING1, STK17A, STMN1, STRA6, STRADA, STX4, STXBP6, SUGP2, SUMO1, SURF6, SUZ12, SYCP2, TAB2, TAB3, TAF11, TAF4, TAL1, TAMM41, TAP2, TBC1D10A, TBC1D14, TBC1D8, TBCC, TBL1X, TCF25, TDP1, TDP2, TENM2, TGFBI, TGM1, THBS2, THPO, THTPA, TIAL1, TIMM13, TIMM22, TKFC, TLCD1, TLE2, TLE4, TLE5, TLK2, TLR2, TM7SF2, TMA16, TMED7, TMEM127, TMEM184C, TMPRSS11D, TMTC2, TNNC1, TNPO3, TOE1, TOM1L2, TOMM6, TP63, TP73, TPBG, TPD52, TPX2, TRANK1, TRAPPC10, TRAPPC11, TREX2, TRIML1, TRIP10, TRIP12, TRMT13, TRUB1, TSGA10IP, TSPAN14, TSPAN3, TSR2, TSR3, TTC34, TUBB2A, TUBB4B, TUBB6, TUT7, TWF1, TXN, TYW1, UBQLN2, UCP3, UFM1, UHRF1, UIMC1, ULK1, UMODL1, UNC119, UNC13B, UNC45A, UNC79, USP10, USP3, USP36, USP39, USP47, USP9X, UTP23, UTP25, UTS2R, VAMP5, VMA21, VSIG4, VSNL1, VTI1B, WASHC3, WBP11, WDR25, WDR5, WDR76, WDSUB1, WRAP53, WRAP73, XYLT2, YIPF4, YIPF6, YTHDF2, ZBTB1, ZC3H12A, ZC3H8, ZCCHC13, ZCCHC8, ZDBF2, ZFAND6, ZFP37, ZFYVE19, ZKSCAN7, ZNF169, ZNF185, ZNF219, ZNF292, ZNF320, ZNF385A, ZNF397, ZNF442, ZNF541, ZNF560, ZNF706, ZNF845, ZNF850, ZNRF2, ZSCAN5A
